Paper: PMC4434585 (part 5 of 5)
Source: Rummagene, which extracts columns of genes from supplementary tables. Genes are given as human symbols even where the study used another organism, and not in the table's order.

Column: NIHMS62644-supplement-Supp_Tables.xlsx-Supplementary_Table_20-Unnamed_5
Caption: within the pancreas, and genomic regions enriched in the enhancer mark H3K4me1 (Fig. 1a, **Supplementary Tables 1,2**)
Genes (1122): AAK1, AARSD1, AASDH, AASDHPPT, ABCA4, ABCC5, ABHD2, ABHD4, ABLIM2, ACADS, ACKR3, ACP6, ACSM6, ACTL7B, ACTRT3, ACVR1B, ADAM7, ADAMTS15, ADAMTS20, ADAMTS9, ADAMTSL1, ADAMTSL4, ADARB1, ADGRF1, ADGRG6, ADRB2, ADSS2, ADTRP, AEBP2, AFAP1, AGTR1, AHCTF1, AIFM2, AKAP13, AKAP7, AKAP9, AKT3, ALAD, ALDH1A1, ALDH1B1, ALDH8A1, ALG14, ALOX5AP, AMOTL2, ANAPC13, ANK2, ANKH, ANKRD1, ANKRD11, ANKRD44, ANKRD46, ANO1, ANO6, ANXA3, ANXA4, ANXA5, AOPEP, AP1S2, APOBEC2, APOL1, APOL5, APOO, APP, ARFGEF2, ARHGAP22, ARHGAP24, ARHGAP28, ARID1B, ARID5B, ARMC2, ARNT2, ARSB, ARX, ASAP2, ASB15, ASCC2, ASTN2, ATF7IP2, ATG7, ATL2, ATP10A, ATP11A, ATP23, ATP5MJ, ATP6V1D, ATP8A2, ATP9A, ATXN7, B3GLCT, B4GALNT3, BABAM2, BACE1, BAMBI, BARX2, BBC3, BBOX1, BCAS1, BCAS3, BCL10, BCL2, BCL2L1, BCR, BFSP1, BGN, BICC1, BLK, BLMH, BMP2, BMP5, BMPR1B, BRD7, C11orf58, C1D, C1GALT1, C1orf159, C2orf69, CA10, CACHD1, CACNA1C, CALD1, CALM1, CALM2, CAMK1D, CAPG, CAPN12, CAPN7, CAPN8, CAPZA3, CARD10, CARMIL1, CAST, CAVIN3, CBR1, CCDC3, CCDC51, CCDC70, CCDC88C, CCL16, CCN1, CCND2, CCNG2, CCNI, CCNK, CCNY, CCR6, CD180, CD36, CD3D, CD58, CD83, CDC40, CDC42EP3, CDC50A, CDH1, CDH2, CDH20, CDH23, CDK15, CDKAL1, CDKL1, CDNF, CELSR1, CEMIP2, CEP112, CEP135, CEP164, CETN3, CGNL1, CHD9, CHDH, CHIC2, CHMP4B, CHRFAM7A, CHRM3, CHST3, CIB4, CIP2A, CLCN4, CLDN1, CLDN12, CLDN22, CLDN23, CLEC2L, CLIC5, CLIP1, CMSS1, CMTM8, CNKSR2, CNKSR3, CNNM2, CNOT2, CNST, CNTNAP4, COG2, COG3, COL1A1, COL4A1, COL9A1, COLGALT2, COMMD7, COMMD8, COPRS, COPZ2, CORO2B, COX4I2, CPA5, CPEB4, CPED1, CPM, CPN1, CRADD, CREB5, CRIM1, CRTAC1, CRYAA, CRYBA4, CRYZ, CSF1, CSNK1G3, CSRP1, CST4, CTAGE1, CTBP2, CTDSPL, CTIF, CTNND1, CTNND2, CTSC, CWC15, CWC22, CWC27, CXXC5, CYB561, CYB5R2, CYP26A1, DACT1, DACT2, DAOA, DAPK1, DBX1, DCBLD1, DCTN6, DDAH1, DDX6, DEFB1, DEPDC1, DERL1, DHCR24, DHRS3, DHX15, DIO2, DIPK2B, DIRAS2, DIRAS3, DLC1, DLD, DLGAP1, DLGAP2, DLL1, DNAH17, DNAJC10, DNAJC15, DNASE1L3, DNM3, DOCK1, DOCK4, DOK4, DPF1, DPT, DRC11, DROSHA, DSG1, DSP, DST, DTD1, DTL, DTNBP1, DUSP5, DYM, DYNC2H1, DYNC2I2, DYNLT1, DZIP1, EBF1, ECE1, ECI2, ECRG4, EDEM3, EDNRA, EEA1, EFCAB5, EFEMP1, EFNB1, EFNB2, EHBP1, EHD4, EHF, EIF1, EIF1B, EIF2S3, EIF4EBP1, ELF2, ELFN1, ELL, ELMO1, ELOVL4, ELOVL5, ENAH, ENC1, ENOX1, ENTPD4, EPHX2, EPYC, ERAP1, ERC1, ERC2, ERI1, ERMARD, ERRFI1, ETFBKMT, ETV1, ETV6, EXOC4, EXOC6B, EYA4, FAAP24, FABP6, FAM110B, FAM3B, FAM9C, FANCC, FAT1, FAT3, FBLN1, FBXL14, FBXO21, FER, FER1L6, FEZ1, FEZ2, FGD2, FGF5, FGF9, FGGY, FIG4, FIGN, FITM2, FLNB, FMNL2, FNIP2, FOXA1, FOXA2, FOXA3, FOXD2, FOXG1, FOXJ1, FOXK1, FOXN2, FOXN3, FRAS1, FRAT1, FRG2C, FRMD4A, FRMPD4, FRS2, FUT9, FZD2, FZD4, GABRB2, GABRP, GADL1, GALNT10, GALNT4, GALNTL6, GAS1, GATA6, GBF1, GBX1, GCFC2, GCH1, GCNT1, GDF6, GGH, GGT1, GHSR, GJA10, GLIS1, GLIS3, GLUL, GMPR, GNG7, GOLIM4, GPBP1, GPC3, GPC4, GPD2, GPR176, GPR55, GRHL2, GRIA2, GRIA4, GRIK1, GRIN2B, GRIP2, GRK5, GRM4, GUCY1A1, GUCY1A2, GULP1, GYPA, H2BC14, HACD3, HAVCR1, HCCS, HDAC2, HECW1, HEG1, HELT, HGF, HHEX, HHIPL2, HIBADH, HIKESHI, HIVEP1, HLX, HMCN1, HMGCS2, HNF1B, HNMT, HOXA1, HOXA5, HOXC4, HRH4, HSBP1, HSF2BP, HTR1B, HTR5A, HYAL4, IER2, IER3, IFIT3, IFIT5, IFT81, IGDCC3, IGF2, IGF2BP1, IGF2BP3, IGFL3, IGLL1, IKZF2, IL15, IL1RAPL2, IL22RA1, IL6ST, ILK, INHBB, INO80D, IQGAP1, IRF2, IRF2BP2, IRF2BPL, ISX, ITGA3, ITSN1, JADE1, JAZF1, JDP2, JMJD1C, JUN, KALRN, KANK1, KAT6B, KATNAL1, KCNA5, KCNH7, KCNH8, KCNJ16, KCNK5, KCNMB1, KCNMB2, KCNQ4, KCNS3, KCNV2, KCTD18, KCTD21, KCTD3, KDM6B, KIAA1549L, KIF12, KIF21B, KIF26B, KIF6, KIRREL1, KLF12, KLF6, KLHL25, KLHL7, KPNA3, KRT18, KRT39, KRT8, KRTAP5-5, KTN1, LAMA3, LAMA5, LAMB4, LAPTM4B, LARGE1, LASP1, LCA5, LDLRAD2, LDLRAD3, LGR4, LHFPL4, LHX3, LHX8, LIFR, LIMA1, LIN28A, LITAF, LMCD1, LMNTD1, LMX1A, LRATD2, LRIG3, LRRC32, LRRN1, LTBP1, LUZP4, LYPD6B, LYPLAL1, MACC1, MACF1, MACROH2A1, MAD2L1, MAF, MAGI1, MAGI2, MALSU1, MAML2, MAML3, MAOB, MAP2K6, MAP3K1, MAP3K8, MAP4K3, MAP9, MAPK10, MAPK14, MARCO, MAX, MBNL2, MCMBP, MCU, MDFIC, ME3, MECOM, MED13L, MED30, MEIS1, MEIS2, MEOX1, MEOX2, MERTK, MESD, MFSD6L, MGARP, MGAT5B, MGST2, MIB1, MICAL2, MID1IP1, MLLT3, MMP2, MN1, MOCS1, MON2, MOSPD1, MOXD1, MPDZ, MPPED2, MPST, MREG, MRM1, MRPL14, MRPL23, MRPS28, MRPS9, MSRA, MTBP, MTPAP, MTPN, MTREX, MTX2, MUC6, MYCL, MYCN, MYH7B, MYH8, MYO10, MYO18B, NCK2, NCKAP5, NCOR2, NCR2, NDFIP2, NDUFB7, NDUFS5, NEBL, NEDD4, NEDD9, NEK10, NFASC, NFATC2, NFE2L3, NFKBIZ, NFYC, NIBAN1, NISCH, NIT2, NMNAT3, NOAZFP, NOC3L, NOCT, NOL10, NOL4, NOM1, NOTCH1, NOX3, NR2E1, NR2E3, NR2F1, NR3C1, NR4A3, NR6A1, NRCAM, NRDC, NRIP1, NRP1, NRSN1, NSA2, NSUN7, NT5C1B, NT5C2, NTN1, NTNG2, NTPCR, NUAK1, NUP50, NXN, NXPH2, OGFRL1, OLA1, OLIG3, OPA1, OR10G3, OR6C68, OR6S1, ORC4, OSBPL8, OSR1, OTOGL, OXTR, P2RX3, P3H2, PABPC4L, PALM, PAPOLA, PAPPA, PAPSS1, PARD6B, PARK7, PARN, PARP11, PARP8, PATJ, PAX1, PAX3, PAX6, PCGF2, PCMT1, PCTP, PDE11A, PDE4DIP, PDE7B, PDGFB, PDGFC, PDK4, PELI1, PELI2, PEMT, PEX2, PF4, PFN2, PHACTR2, PHETA1, PHGDH, PHLDA1, PIEZO1, PIK3AP1, PIK3C2A, PIK3C3, PIK3CB, PIK3R1, PIK3R6, PIP4P2, PJA1, PKDCC, PKP2, PLAGL1, PLB1, PLCB1, PLCG2, PLCZ1, PLD1, PLEKHA7, PLEKHG1, PLEKHM3, PLK2, PLPPR4, PLSCR2, PLXNA1, PLXNA4, PNCK, POFUT2, POFUT3, POU2AF1, PPCDC, PPM1L, PPP1R14C, PPP1R17, PPP1R3A, PPP1R3B, PPP4R2, PRAM1, PRDM16, PREX1, PRKACB, PRKAR1A, PRKCE, PRKCH, PRKCQ, PRL, PROM1, PRTFDC1, PRTG, PSKH2, PTAR1, PTF1A, PTGER4, PTK7, PTPA, PTPN1, PTPN12, PTPN14, PTPRK, PTPRM, PTTG1, PTTG2, PXDC1, PXK, PYDC2, QRSL1, QTGAL, RAB10, RAB11FIP2, RAB12, RAB17, RAB23, RAB27B, RAB38, RAB3B, RAB4A, RAB8B, RABAC1, RAD51B, RALA, RALGAPA2, RAPGEF1, RAPGEF5, RARB, RASA3, RASGEF1B, RASL11A, RASL11B, RASSF10, RAVER2, RBFOX2, RBM19, RBM24, RBM33, RBM43, RBM48, RBMS3, RBPJ, RBPJL, RBPMS, REG3A, RERE, RFPL4B, RFX2, RFX7, RGMA, RGS21, RGS3, RGS6, RGS9, RHBDD3, RHOU, RIC8B, RIMS1, RIOK1, RIPK4, RIT2, RLBP1, RMDN2, RNASE6, RND3, RNF144A, RNF144B, RNF38, RNF43, RNLS, RPL38, RPS24, RPS3A, RPS6KA3, RTP1, RUSC2, SAFB2, SAMD9, SATB1, SBF2, SCD5, SCFD2, SCIN, SCML4, SCN9A, SDC2, SEC14L1, SEL1L, SEMA3A, SEMA3C, SEMA3D, SEPTIN10, SERAC1, SERINC5, SERPINA4, SERPINB11, SERTAD2, SESTD1, SETBP1, SETD3, SFRP1, SFRP5, SGCD, SGMS1, SH3BGR, SH3BGRL2, SH3BP4, SH3RF1, SHB, SHROOM3, SIL1, SIM1, SKAP1, SKIDA1, SKOR1, SLA, SLC12A8, SLC16A7, SLC17A2, SLC22A1, SLC24A3, SLC26A3, SLC2A2, SLC30A8, SLC35B3, SLC35F5, SLC37A1, SLC38A1, SLC38A11, SLC38A4, SLC39A11, SLC39A8, SLC45A1, SLC45A4, SLC4A4, SLC7A11, SLC8A3, SLC9C1, SLCO3A1, SLIT3, SLX4IP, SMAD6, SMOC2, SMPX, SMTN, SMYD2, SMYD4, SNAP25, SNCA, SNCAIP, SNRK, SNX10, SNX11, SNX18, SNX29, SORBS2, SORL1, SOX11, SOX2, SPAM1, SPATA13, SPC25, SPOPL, SPP2, SPRING1, SPRY2, SPTB, SPTSSB, SREBF1, SREK1, SRGAP1, SSBP2, SSR3, ST13, ST6GALNAC1, STAM, STAM2, STARD13, STAT4, STC1, STK24, STT3B, STX11, SUCLA2, SUCLG2, SULF2, SULT1C2, SUMO1, SUSD6, SYK, SYNC, SYT1, SYTL3, TAC4, TACC1, TACR3, TAGLN2, TANC1, TBC1D16, TBC1D9, TBL1XR1, TBX4, TCEAL9, TCF4, TCF7L1, TCF7L2, TCHP, TDRP, TEAD1, TENM4, TES, TEX2, TFAM, TGFB2, TGFB3, TGM2, THADA, THBS4, THSD7B, THUMPD3, TIGIT, TINAG, TIPARP, TLE3, TLN2, TLR10, TLR3, TLR8, TM2D1, TM4SF1, TMBIM1, TMBIM4, TMC1, TMCC1, TMCC2, TMCO5A, TMEM156, TMEM163, TMEM167A, TMEM170B, TMEM174, TMEM178A, TMEM184A, TMEM185B, TMEM37, TMEM38B, TMEM45B, TMEM64, TMEM74, TMEM9, TMPO, TMSB10, TMX1, TNFAIP3, TNFSF11, TNIK, TNKS2, TNS1, TNS3, TOMM20, TOMM22, TOP2B, TP63, TPCN2, TRA, TRAF3IP2, TRAF6, TRAM2, TRIB1, TRIM2, TRIM24, TRIM27, TRIM71, TRIML1, TRPM3, TSPYL5, TTC13, TTC29, TTC39C, TTC6, TTLL5, TUBD1, TWIST1, TYRO3, TYW5, UACA, UBASH3B, UBE2R2, UBR2, UCHL1, UCK2, UGT2A3, UGT2B15, UMPS, UNC13C, UNC5C, UNC5CL, UPF2, UQCC2, USP12, USP2, USP25, USP35, USP6NL, UST, VCPKMT, VEZF1, VIT, VMP1, VPS13D, VPS41, VTA1, VTCN1, VTI1A, VWA2, VWA5B1, VWA8, WDFY1, WDR4, WEE1, WLS, WNT2, WRNIP1, WSCD1, WWC1, WWC2, WWP2, WWTR1, XIRP2, XKR9, XPR1, YPEL5, YTHDC2, YWHAG, YY1, ZBTB10, ZBTB16, ZBTB18, ZBTB40, ZBTB5, ZC3H7B, ZCCHC10, ZCWPW2, ZDHHC14, ZDHHC17, ZFAND3, ZFAT, ZFHX3, ZFHX4, ZFP36L1, ZFP36L2, ZFP64, ZFPM1, ZFPM2, ZMAT4, ZNF236, ZNF362, ZNF445, ZNF462, ZNF503, ZNF507, ZNF532, ZNF557, ZNF596, ZNF697, ZNF764, ZNHIT6, ZNRF3, ZSCAN25

Column: NIHMS62644-supplement-Supp_Tables.xlsx-Supplementary_Table_21-Unnamed_1
Caption: within the pancreas, and genomic regions enriched in the enhancer mark H3K4me1 (Fig. 1a, **Supplementary Tables 1,2**)
Genes (8): FRAS1, LAMA1, MAP3K1, NKX6-1, ONECUT1, PDX1, PRDM16, SOX9

Column: NIHMS62644-supplement-Supp_Tables.xlsx-Supplementary_Table_23-Supplementary_Table_23_Details_of_the_antibodies_used_for_Immunolocalization_in_this_study
Caption: within the pancreas, and genomic regions enriched in the enhancer mark H3K4me1 (Fig. 1a, **Supplementary Tables 1,2**)
Genes (11): CPA1, FOXA2, GATA6, NANOG, NKX6-1, ONECUT1, PAX6, PDX1, SOX17, SOX9, YAP1
